Source: Rummagene, which extracts columns of genes from supplementary tables. Genes are given as human symbols even where the study used another organism, and not in the table's order.

Genes (50): H2AC8, KIF23, MECOM, MDGA1, COL21A1, RBFOX3, ITGA6, NEDD4L, SULF2, ASB1, AKT3, IGFBP5, VEGFA, NTNG2, SPATA6, CADM4, SMYD3, MYB, TCHH, MLF1, H1-3, TCEA3, CADM1, ENC1, ATN1, HP1BP3, TRIM2, PCDH9, SV2C, RRBP1, DNAH5, TUBA1A, TPM1, ADAM12, PPFIA2, IGF2, DST, SYT11, PHLDA1, CRACD, CHD7, COL11A2, MEIS2, MELTF, COL11A1, SLC9D1, CIT, VSIG8, CCDC30, XYLT1
Column: cancers-14-03591.nxml--Death-Associated_Genes
Caption: logFC (fold change) values, false detection rates (FDR), and p-values, can be found in **Table 3**  Genes associated with disease-specific death and survival in a series of 102 Merkel cell carcinoma patientsGeneGNLYCEBPACARD11GBP5DUSP2LLGL1CD52CD72TAP2FOLR2LCP2NLRC5SPNSASH3C1QBB4GALNT4HLA-DRAFMC1RFT1CD74LDLRAD3CIB1HLA-EATF6BPSME1RPS4XMXD4GNAI2OGFR

Genes (29): CIB1, SASH3, C1QB, GBP5, FMC1, OGFR, GNLY, LCP2, SPN, B4GALNT4, CD72, NLRC5, ATF6B, CARD11, HLA-DRA, LDLRAD3, GNAI2, TAP2, CD52, LLGL1, FOLR2, PSME1, CEBPA, MXD4, DUSP2, RPS4X, HLA-E, CD74, RFT1
Column: cancers-14-03591.nxml--Unnamed_4

Paper: PMC9331388
